Paper: PMC8387386
Gene lists read by software from the paper's tables and supplementary files (Rummagene). Names were converted to human gene symbols, whatever the organism studied; row order is not kept.

Column: 41467_2021_25375_MOESM8_ESM.xlsx-Supp_Fig_6-Unnamed_22
Genes (15): TSHZ1, MPG, ITGA2B, FBN2, GUCY2C, GCG, GCA, PCYT1A, AGA, DOCK11, TBX1, CGA, GAA, QPCT, GGT1
